Paper: PMC9130476
Source: Rummagene, which extracts columns of genes from supplementary tables. Genes are given as human symbols even where the study used another organism, and not in the table's order.

Column: Table_2.XLSX-SourceData_CSFproteomics-Gene_names
Caption: Click here for additional data file
Genes (209): C7, TTR, CADM4, VASN, RNASE1, COL6A1, PKM, C3, BASP1, PTGDS, CACNA2D1, C1S, TGFBI, B4GAT1, KNG1, DKK3, CHL1, ISLR2, APOH, SERPING1, APLP1, RBP4, ECM1, ISLR, CNTN1, TF, RGMA, TMEM132A, LYZ, C2, HPX, HRG, WFIKKN2, VTN, PLXDC2, NCAN, CLSTN1, AGT, DAG1, CDH2, ST6GAL2, AZGP1, THY1, SERPINA1, A2M, APOA4, FGG, LMAN2, IGFBP2, PCSK1N, CD59, GC, ENPP2, SEZ6, TNXB, SERPINA6, PTPRF, PPIA, LBP, ITIH2, L1CAM, APOD, SERPINF1, SERPINF2, SPP1, ACTG1, SEMA7A, EFEMP1, AHSG, ITIH4, NPC2, SEZ6L, ITIH1, TIMP1, SOD3, FGA, C1R, CLEC3B, SERPIND1, TIMP2, KLK6, FAM3C, CRTAC1, CFI, PTPRS, CFH, CDH13, PSAP, CADM1, BCAN, C1QB, NRXN2, AGRN, COL5A1, PRNP, NID2, PGLYRP2, SAA1, F2, COL18A1, FCGBP, C9, COL3A1, ORM2, COL6A3, SCG3, CXADR, APOE, NTM, SDF4, NEO1, COL1A1, C4B, CGREF1, SEZ6L2, IGFBP6, PENK, NELL2, VGF, NCAM1, ORM1, CST3, GFRA2, PTPRZ1, GM2A, LGALS3BP, PAM, NID1, IGFBPL1, NRCAM, ALCAM, SPARCL1, SERPINC1, DRAXIN, CDH4, FSTL1, QSOX1, C6, CDH6, C1QC, RARRES2, VCAN, AFP, PIK3IP1, CP, SPARC, HP, IGFBP4, B2M, APOA1, LY6H, C4A, F5, APLP2, SCRG1, GSN, CHGA, IGFBP7, TMSB4X, APOA2, SERPINA7, MMP2, IGF2, TPI1, COL1A2, HSPG2, LAMB1, AMBP, CD163, TBXT, C5, VSTM2A, APP, PCOLCE, BTD, FBLN1, SOD1, LSAMP, FN1, AFM, LUM, CD14, EPHA4, GAP43, OGN, VSIG4, CDH8, SCG2, NPDC1, A1BG, CTSD, PROS1, CSF1R, CHGB, CLU, VSTM2B, PEBP1, ROBO1, FGB, SCG5, LRG1, LDHB, NRXN1, SERPINA3, PLG, MEGF8, CNTN2, PLTP, CFB

Column: fncel-16-887212.nxml--Unnamed_1
Caption: PCA score plot of detected proteins (A) and a heatmap of proteins listed in **Table 2**  Selected proteins with differential abundance between the INF and NOINF groupsCHL1NEO1NRCAMAGRNDRAXINEPHA4NRXN1CLSTN1APPCDH2APOENCANVGFPENKNCAM1COL6A3CST3MMP2NID1NID2BCANFN1SCG3FAM3CGSNB4GAT1OGNIGFBP4
Genes (28): NID2, CST3, NCAN, IGFBP4, COL6A3, B4GAT1, AGRN, NEO1, GSN, OGN, FN1, APP, MMP2, VGF, FAM3C, NRCAM, EPHA4, APOE, SCG3, CHL1, CLSTN1, NCAM1, NID1, PENK, NRXN1, DRAXIN, CDH2, BCAN
